Gene lists read by software from the paper's tables and supplementary files (Rummagene). Names were converted to human gene symbols, whatever the organism studied; row order is not kept.

Genes (47): ALDH2, APEH, ASXL1, ATG16L1, CD226, CD40, CISD1, COMMD7, CTSW, DAP, ENTR1, FADS2, GNA12, GPR35, GSDMB, INPP5E, ITIH4, LIME1, LNPEP, MRPL20, MUS81, NCKIPSD, NRBP1, PARK7, PMM1, PNKD, PRKAB1, PTGER4, PTGIR, PTK2B, RGS14, RNASET2, SGF29, SLC22A4, SLC22A5, SLC68A1, SMAD3, SNAPC4, SPHK2, SSU72, SYNGR1, THEM4, TMEM50B, TNFRSF14, TNFSF8, TRPT1, ZFP90
Column: 41467_2021_21458_MOESM7_ESM.xlsx-Supplementary_Data_4b-Supplementary_Data_4b_Replication_of_39_out_of_47_RISK_cis-eQTLs_Marigorta_UM_et_al_2017_Nature_Genetics_49_10_1517
Caption: Supplementary Data 4

Genes (6): CCDC125, LIMD1, PPP2R2D, RBL2, ZFYVE19, ZNF593
Column: 41467_2021_21458_MOESM7_ESM.xlsx-Supplementary_Data_4c-Unnamed_10
Caption: Supplementary Data 4

Paper: PMC7892863
